Source: Rummagene, which extracts columns of genes from supplementary tables. Genes are given as human symbols even where the study used another organism, and not in the table's order.

Genes (21): CCNYL1, CTNNA1, VIM, ARL6IP5, STX2, IVNS1ABP, CRIP1, CCNDBP1, DSC2, F13A1, CD1D, FBXO34, RAB20, MAP3K20, CDYL, TPST2, ANXA2, MAPK1, PTGER2, PRDX1, S100A10
Column: main.nxml--Gene
Caption: **Table 3**  Genes identified in the meta-analysis of FOS and MESA. Each row represents a gene transcript that was identified (FDR q < 0·05) in the meta-analysis of FOS and MESA trait-specific results. The identifiers corresponding to the transcript within each gene expression platform (MESA probe, FOS probeset, HeartBEAT Entrez Gene ID) are indicated. Meta-analysis p values and FDR q values are the original and the FDR q values, respectively, computed on the meta-analysis results of the relevant trait. HeartBEAT replication p values are one-sided p values guided by the direction of association in the meta-analysis. Sign is the direction of estimated association, with a positive (negative) sign representing higher (lower) expression with increasing trait value. Complete summary statistics from association analysis are provided in Supplementary files E5 (meta-analysis of FOS and MESA), and E6 (HeartBEAT). Fig. 2 visualizes the effect sizes for these transcripts in MESA and FOS for all investigated traitsRAB20DSC2IVNS1ABPMAPK1CCNDBP1S100A10CDYLSTX2VIMZAKCTNNA1FBXO34CRIP1CD1DANXA2F13A1CCNYL1TPST2ARL6IP5PTGER2PRDX1

Genes (27): TUBA4A, NUDT2, PPP2CB, SAE1, VEGFA, SNRNP70, ECE1, ZNRD2, PRPF40A, CAT, BAX, DAPK3, RPL28, RPS2, KHSRP, IL6ST, PRKAA1, HIF1AN, ANGPTL4, PSMB3, UCP2, EP300, SLC2A1, MAN2B1, HIF1A, CSTB, KAT5
Column: mmc2.xlsx-Perry_MESA_FOS-Gene

Genes (13): BIRC3, NCOA3, GAS6, NACC2, SOCS5, TMEM97, CD200R1, LGALS3, SCARB1, PEX16, PLEKHH3, AMOT, ADAR
Column: mmc2.xlsx-Chen_HeartBEAT-Gene

Genes (32): ZNRD2, MT3, ANGPTL4, EP300, TUBA4A, RPL28, SNRNP70, PRPF40A, NUDT2, PPP2CB, KAT5, SLC2A1, MAN2B1, PTX3, PRKAA1, ARNT2, BHLHE40, UCP2, VEGFA, CAT, IL6ST, ECE1, PSMB3, SAE1, HIF1AN, CSTB, NAA10, HIF1A, DAPK3, BAX, PPARA, KHSRP
Column: mmc2.xlsx-Perry_HeartBEAT-Gene

Genes (12): SCARB1, BIRC3, NACC2, SOCS5, TMEM97, LGALS3, NCOA3, PEX16, AMOT, CD200R1, GAS6, ADAR
Column: mmc2.xlsx-Chen_MESA_FOS-Gene

Paper: PMC7276515
